Paper: PMC6249814 (part 1 of 3)
Source: Rummagene, which extracts columns of genes from supplementary tables. Genes are given as human symbols even where the study used another organism, and not in the table's order.

Column: 13054_2018_2242_MOESM3_ESM.xlsx-Foglio1-Table_S7_Globin_depletion_Mann_Whitney_test
Caption: Total RNA libraries were sequenced in several batches, producing **3**  Table S7. Globin depletion (Mann–Whitney test). This table summarizes the percentage of reads mapping unambiguously to the reference genome (GRCh38) regarding all genes encoding for globins. For each gene, the following information is reported: mean percentage in responders (Rs) and non-responders (NRs), standard deviation in Rs and NRs, and P value (Mann–Whitney test) of the comparison test between Rs and NRs. (XLSX 17 kb)
Genes (13): HBA1 HBA2 HBB HBD HBE1 HBEGF HBG1 HBG2 HBM HBP1 HBQ1 HBS1L HBZ

Column: 13054_2018_2242_MOESM5_ESM.xlsx-T2vsT1_NonResponders-Table_S3_DEGs_T2vsT1_in_NR_patients
Caption: and NR groups independently. This analysis generated two lists of DEGs with 1979 DEGs (86**5**)  Table S3. Differentially expressed gene (DEG) T2vsT1 in non-responder (NR) patients. This table describes the results of the differential expression analysis between T1 and T2 in NRs. In total, 1914 DEGs were identified with a padj < 0.01. For each gene, the following information is reported: Ensembl Gene Name, the mean level of expression in all samples (baseMean), log2FoldChange comparing T2 versus T1, level of statistical significance (padj), genomic coordinates (chromosome_name, start_position, end_position), description of gene function (description), official gene symbol (external_gene_name), type of gene (gene_biotype), and the normalized gene count values in each biological sample. Abbreviations: T1 time point 1, T2 time point 2. (XLSX 2409 kb)
Genes (1684): ABCA1 ABCA7 ABCC2 ABCC3 ABCC6 ABCG1 ABHD16A ABHD3 ABI1 ABL2 ACAD10 ACAP1 ACAP3 ACER3 ACRBP ACSBG1 ACSL1 ACSL3 ACSL4 ACSS2 ACTG1 ACTR10 ACTR1A ACTR3 ADA2 ADAM15 ADAM17 ADAM28 ADAM9 ADAMTS3 ADCY3 ADCY6 ADD3 ADGRE1 ADGRE2 ADGRE3 ADGRG3 ADISSP ADM AEN AFF4 AGER AGFG1 AGL AGTPBP1 AIG1 AKIRIN1 AKR1C1 AKR1C3 AKT1 ALDH1A1 ALDH2 ALDH4A1 ALDH5A1 ALKBH8 ALOX12 ALOX5 ALOX5AP ALPK3 AMD1 AMDHD2 AMPD2 AMPH AMY2B ANAPC13 ANKRD22 ANKRD28 ANKRD33B ANKRD55 ANO6 ANP32E ANXA1 ANXA3 ANXA6 AOAH AOC2 AP1G1 AP2B1 AP3M1 APAF1 APBB3 APH1B API5 APOL3 APOO AQP10 ARAP2 ARAP3 AREG ARFGAP3 ARHGAP18 ARHGAP45 ARHGAP6 ARHGAP9 ARHGEF3 ARID1B ARID4B ARID5A ARL8A ARLN ARMC10 ARMCX3 ARMCX6 ARPC1A ARPC4 ARPC5L ARPIN ASB13 ASCC2 ASF1B ATAD1 ATG16L2 ATG4A ATL1 ATOSA ATP10D ATP11B ATP13A4 ATP1A4 ATP2A2 ATP2B4 ATP2C1 ATP2C2 ATP6V1C1 ATP9A ATPAF1 AVIL AVPR1A AZIN1 AZU1 B3GNT5 BABAM2 BAIAP3 BANK1 BANP BATF BATF3 BAZ1A BBC3 BCAP31 BCAT1 BCL2A1 BCL2L2 BEND2 BEX3 BEX4 BLOC1S5 BLOC1S6 BLTP1 BLZF1 BMF BMX BNIP2 BNIP3 BRI3BP BST2 BTG1 BTLA BTN2A1 BTN3A1 BTN3A3 C10orf105 C11orf58 C19orf33 C1GALT1C1 C1orf74 C21orf91 C3orf62 C6orf47 CA4 CABIN1 CABP5 CALCRL CALD1 CALHM5 CALHM6 CALM1 CALR CAMK1D CAMK2D CAMK2G CAPG CAPN11 CAPN12 CAPN13 CAPN3 CARD19 CARD6 CARD9 CARM1 CASP10 CASP4 CASS4 CAST CAVIN2 CBFA2T3 CBX4 CBX7 CC2D2B CCDC117 CCDC167 CCDC34 CCDC47 CCDC6 CCDC69 CCDC90B CCDC93 CCL5 CCM2L CCN3 CCND3 CCNG1 CCNL2 CCP110 CCR1 CCRL2 CD101 CD164 CD177 CD200R1 CD244 CD2BP2 CD300A CD300LB CD300LF CD302 CD33 CD4 CD44 CD46 CD55 CD86 CDADC1 CDC37 CDC73 CDH23 CDK19 CDK2AP1 CDK5R1 CDK5RAP2 CDKN2D CEACAM1 CEACAM6 CEBPB CEBPZ CEBPZOS CELA1 CEMIP2 CEP112 CEP135 CEP43 CEP55 CEP63 CEP68 CEP85L CEPT1 CFAP45 CFAP92 CFD CGAS CHCHD7 CHD1 CHD8 CHDH CHI3L2 CHM CHORDC1 CHST7 CHSY1 CIITA CISH CKAP4 CKLF CLDND1 CLEC1B CLEC4D CLEC5A CLEC6A CLEC7A CLIC1 CLINT1 CLMB CMTM2 CMTM4 CMTM5 CNIH4 CNN1 CNST CNTNAP3 CNTNAP3C COA1 COCH COL18A1 COL6A3 COL9A2 COL9A3 COPA COPB2 COPS4 COQ8A CORIN CORO1B COX17 COX19 COX7A2 COXFA4 COXFA4L3 CPD CPEB3 CPNE5 CPPED1 CPQ CPVL CRACD CRBN CREBRF CREM CRISPLD2 CRTAP CSAD CSNK1G2 CSRNP1 CST7 CSTA CSTF2T CTDSPL CTDSPL2 CTR9 CTSG CTSK CTSL CTSO CTSS CTTN CUEDC1 CXCL1 CXCL5 CXCL8 CXCR1 CXCR4 CXXC5 CYB5R1 CYB5R2 CYBA CYBB CYBRD1 CYP27A1 CYRIA CYRIB CYSTM1 DAB2 DACH1 DAPK1 DAPK2 DBNL DBR1 DCAF12 DCTN2 DCUN1D3 DDAH2 DDHD1 DDX23 DDX28 DDX42 DEF8 DEFA3 DEFA4 DEGS1 DENND2C DERL2 DERL3 DGKI DGKQ DGKZ DGLUCY DHCR7 DHRS13 DHRS3 DHRS9 DHX57 DHX9 DIP2B DIS3L DLC1 DLD DMXL2 DNAJA1 DNAJA4 DNAJB11 DNAJC13 DNAJC16 DNASE2 DNM1L DNM3 DNTTIP2 DOK1 DPEP2 DPEP3 DPH5 DPP3 DPY19L3 DRC12 DSC2 DTX4 DUSP23 DUSP3 DUSP7 DUT DYM DYNC1I2 DYNC2LI1 DYNLT1 DYNLT3 DYNLT5 DYRK4 E2F1 ECPAS EEF2 EEPD1 EFCAB7 EFCAB8 EFEMP2 EGF EGLN1 EHD3 EHMT2 EIF2B2 EIF3L EIF3M EIF4E3 EIF4G3 EIF6 ELANE ELOC ELOVL7 ELP1 ELP2 EMC10 EMC2 EMILIN1 EMILIN2 EML2 EML4 EMP1 ENC1 ENKD1 ENKUR ENO1 ENPP2 ENPP4 ENTPD7 EOGT EPAS1 EPHB1 ERGIC2 ERH ERI1 ERLIN1 ERN1 ERV3-1 ESAM ETF1 ETFA ETS2 EXOSC4 EYA3 EYS EZR F13A1 F2RL3 F3 FAM111A FAM114A2 FAM117B FAM177A1 FAM216A FAM217B FAM229A FAM43A FAM53B FAM78A FAR1 FAR2 FBL FBXL14 FBXL5 FBXO34 FBXO6 FBXO8 FBXW11 FCAR FCER1G FCGR2B FCGR3A FCGR3B FCGRT FCRL1 FEM1C FERMT3 FERRY3 FFAR2 FGD4 FGD6 FGF13 FGL2 FGR FHIP1A FHL1 FKBP15 FLNA FLNB FLOT1 FLOT2 FLT3 FMO5 FNBP1L FNDC3B FNIP2 FPR2 FRAT1 FRMD4B FSD1L FSTL1 FUCA2 FUT7 FXR1 FYTTD1 FZD1 G0S2 G3BP2 GAA GADD45A GALNT1 GALNT2 GALNT7 GAPDH GBA1 GBP6 GCA GCH1 GCHFR GCKR GCLM GCNA GCSAML GDI1 GGT1 GHDC GIGYF1 GIMAP1 GIMAP4 GIMAP6 GIMAP8 GJB6 GK GK5 GLA GLIPR1 GNA15 GNAQ GNAZ GNB5 GNE GNG11 GNG5 GOLGA1 GOLGA2 GOSR2 GP6 GP9 GPAM GPAT4 GPBAR1 GPD2 GPI GPR107 GPR157 GPR34 GPR65 GPR82 GPR84 GPX7 GRAMD1C GRAP2 GRHL1 GRINA GRK2 GRK3 GRK5 GRK6 GRPEL1 GSAP GSDMD GSTO1 GTF3C4 GUCD1 GUCY1B1 GYG1 GZMB H2AC6 HAGH HAL HBEGF HCK HDAC5 HDAC9 HDHD2 HELB HEXB HEXD HGD HGF HIBCH HIF1A HIF1AN HIGD1A HIP1 HK3 HLA-A HLA-B HLA-C HLA-DMA HLA-DMB HLA-DPA1 HLA-DPB1 HLA-F HLX HMCN1 HMGN1 HMGN3 HMOX2 HNRNPA2B1 HNRNPLL HOPX HORMAD1 HP HPF1 HPRT1 HPS5 HPSE HS3ST3B1 HSCB HSD17B12 HSH2D HSP90AA1 HSPA1A HSPA1B HSPA5 HSPBAP1 HSPH1 HTRA1 HTT HVCN1 ICAM3 IDH2 IDI1 IER3 IER5L IFFO1 IFI35 IFNAR1 IFNAR2 IFNGR1 IFT20 IFT57 IFT70B IGF2BP3 IGFBP2 IKBIP IL10 IL10RB IL12RB1 IL13RA1 IL15 IL18RAP IL1RAP IL1RN IL22RA2 IL27 IL4R ILK IMPA1 INHBB INKA1 INKA2 INPP1 INSC INSIG2 INSYN2A INTS6 IPCEF1 IPO8 IQCN IRAG1 IRAG2 IRAK1 IRAK2 IRF2BP2 IRF8 IRS2 ISL2 ITGA4 ITGAM ITGB3 ITGB4 ITGB5 ITM2B ITPK1 ITPKB ITPRID2 IVNS1ABP IWS1 JAK3 JMJD6 JOSD1 JPT1 JRKL KALRN KAT14 KAT2B KAT6A KBTBD2 KCND3 KCNE1 KCNH3 KCTD10 KCTD9 KDM3A KDM5D KIAA0319L KIAA0586 KIAA0825 KIAA2013 KIF16B KIF1B KIF20A KIF27 KIF3C KIF5B KIFC3 KIN KIT KL KLC3 KLF10 KLF7 KLHDC8B KLHL15 KLHL2 KLHL21 KLHL22 KLHL24 KLHL6 KLHL9 KLLN KPNA4 KRAS KRT1 KRT23 LAIR1 LAMB3 LAMTOR4 LAMTOR5 LASP1NB LCN2 LDHA LEMD2 LETMD1 LFNG LGALS2 LGALS3 LGALS8 LGR4 LHFPL6 LHX4 LIG4 LILRA1 LILRA5 LILRA6 LILRB1 LIMD2 LIMK2 LIMS1 LIN54 LIN7C LIPC LMAN2L LMBR1 LMNA LOC400499 LPAR2 LPAR6 LPCAT2 LPXN LRG1 LRPAP1 LRRC41 LRRFIP2 LRRK2 LRRN1 LRRN3 LTBP1 LY6G6F LY75 LY86 LYRM1 LYRM9 LYSMD2 LYZ MAB21L3 MAD2L1BP MAD2L2 MAFG MAGED2 MAGT1 MALSU1 MAML2 MAOA MAP2K6 MAP3K13 MAP3K2 MAP3K20 MAP3K5 MAP3K7CL MAP7 MAPK14 MAPK6 MAPK8IP3 MAPRE1 MARCHF1 MARCKS MARCO MAX MCEE MCEMP1 MCOLN1 MCTP2 MCTS1 MCU MCUR1 MDFIC ME2 MED20 MED7 MEF2C MEI1 MEIS1 MERTK MEST METTL9 MFAP1 MFAP3 MFAP3L MFF MFNG MFSD12 MGAT4A MGLL MGRN1 MIB2 MID1IP1 MIDEAS MILR1 MKNK1 MKRN1 MLKL MLLT1 MMADHC MME MMGT1 MMP27 MMP8 MMP9 MMRN1 MMUT MOB3C MOCS3 MORF4L2 MPPE1 MPZL1 MPZL2 MPZL3 MR1 MRC2 MRE11 MROH6 MRPL18 MRPS25 MRPS31 MS4A3 MSR1 MSRB3 MTAP MTARC1 MTF2 MTFR1L MTHFD2 MTHFS MTMR1 MTMR9 MTRF1L MTRR MVP MXD3 MYCL MYCT1 MYEOV MYL12A MYL6 MYL9 MYLIP MYLK MYO10 MYO1B MYO1G MYO7B MYOF MYOM1 N4BP2 NAAA NACC2 NAGK NAIP NAPB NAPRT NBN NCK2 NCKAP1 NCOA7 NDRG1 NDST2 NDUFAF1 NDUFAF7 NDUFB3 NDUFB9 NDUFC1 NECAB2 NECTIN2 NEDD4 NEDD8 NEK2 NEK9 NENF NEXN NF1 NFE2 NFIB NFIL3 NFU1 NFXL1 NFYB NHLRC3 NHS NIPAL1 NIT1 NKG7 NLK NLRC4 NLRC5 NLRP1 NLRP3 NLRP6 NME6 NMRAL1 NOP53 NOXRED1 NPC2 NPRL2 NQO2 NRAS NRDC NSMCE3 NSUN7 NT5DC1 NUCB1 NUDT3 NUDT5 NUP214 OAS1 OASL OAZ2 OCEL1 OCRL ODC1 OGFRL1 OMG OPLAH ORAI3 ORM1 ORM2 ORMDL2 OSBPL3 OSBPL8 OSCAR OSM OTULINL OXA1L P2RY1 PABPC1L PACSIN2 PAG1 PALS1 PAM16 PANK3 PANK4 PANX1 PAQR6 PARD3 PARP16 PARP8 PATL2 PCGF3 PCMT1 PCNA PCOLCE2 PCSK5 PCSK6 PCYOX1 PCYT1A PDE3A PDE4D PDE5A PDGFA PDGFC PDGFD PDHA1 PDLIM1 PDLIM2 PDSS1 PEAK1 PECAM1 PEF1 PEX11G PF4 PF4V1 PFKFB2 PFKFB3 PGAP6 PGD PGGHG PGK1 PGM2L1 PGM5 PHACTR1 PHACTR2 PHF1 PHF20 PHF20L1 PHF6 PHF8 PHKB PHTF1 PIAS2 PICK1 PIGK PIGX PIK3AP1 PIK3R5 PIKFYVE PILRA PIM1 PIM3 PIP5K1A PISD PITRM1 PJA2 PKP2 PLA2G12A PLA2G7 PLAA PLAC8 PLAG1 PLB1 PLCB1 PLCH1 PLD1 PLD2 PLD3 PLEKHG3 PLGRKT PLIN3 PLK3 PLS3 PLSCR1 PLXDC2 PLXNA2 PMF1 PNN PNOC PNPLA6 POLG2 POLK POMP POR POT1 POU2F2 PPBP PPM1F PPM1H PPM1N PPP1CC PPP1R14A PPP1R3B PPP1R3D PPP1R9B PPP6R3 PPT1 PPTC7 PRDM5 PRDX5 PRDX6 PRKAG2 PRKAR1B PRKAR2A PRKAR2B PRKCE PRKCZ PRMT2 PRMT3 PRMT7 PRNP PROK2 PROS1 PROSER1 PRPF38A PRPS2 PRRG4 PRTN3 PRUNE2 PSD4 PSMA6 PSMB10 PSMB6 PSMC2 PSMC5 PSMC6 PSMD1 PSMD11 PSMD12 PSMD2 PSMD3 PSMD7 PSMG4 PSTPIP2 PTCRA PTEN PTER PTGER4 PTGES PTGES3L PTGS1 PTK6 PTK7 PTP4A3 PTPN1 PTPN12 PTPN22 PTPN7 PTRH2 PTTG1IP PUS3 PWWP2A PYGM QKI QSOX1 QTMAN RAB11A RAB1A RAB20 RAB27B RAB28 RAB29 RAB32 RAB33A RAB36 RAB3C RAB3GAP1 RAB3GAP2 RAB3IL1 RAB4A RAB6A RABGEF1 RAF1 RALB RALGAPA2 RALGPS2 RANBP2 RAP1B RASA2 RASAL3 RASSF1 RB1 RBKS RBM10 RBM11 RBM47 RBM4B RBMS1 RBP7 RCBTB2 RCHY1 RCN3 RDH11 REELD1 RELL1 REM2 REPS2 RESF1 RETN RGL4 RGS10 RHOBTB1 RHOG RHOH RHOQ RHOT2 RHOU RIPOR1 RLIM RNASE2 RNASE6 RNASEL RNASET2 RNF125 RNF130 RNF141 RNF166 RNF215 RNFT1 ROGDI ROMO1 ROPN1L RPA2 RPAP3 RPGRIP1 RPH3A RPIA RPL10A RPL13 RPL13A RPL18 RPL18A RPS13 RPS18 RPS5 RPS6KA5 RRBP1 RSBN1 RSBN1L RSPH14 RSPH9 RSU1 RTCA RTF2 RUFY1 RUNX2 S100A12 S100A4 S100A8 S100A9 S100Z S1PR1 S1PR3 SAMD14 SAMD9L SAMSN1 SAR1A SAR1B SCAI SCAP SCML4 SCN8A SCRG1 SCYL2 SDC4 SDF2 SDHAF3 SDHC SEC23A SEC23B SEC24A SEC24D SEC61A1 SEL1L3 SELENBP1 SELL SELP SEMA3C SEMA6B SENP2 SERF2 SERINC5 SERPINB1 SERPINB2 SERPINE1 SERPINE2 SERTAD3 SESN2 SETD7 SFT2D1 SFT2D3 SFXN1 SGK1 SGTB SH2D3C SH3BP5 SH3GLB1 SHMT1 SIGLEC12 SIGLEC9 SIL1 SIPA1L2 SIRPB2 SKAP2 SKI SKIL SLA SLA2 SLBP SLC12A9 SLC15A4 SLC16A5 SLC1A3 SLC22A1 SLC24A3 SLC25A24 SLC25A28 SLC25A40 SLC27A3 SLC2A3 SLC2A5 SLC2A9 SLC35A3 SLC35E3 SLC38A1 SLC39A1 SLC39A6 SLC39A8 SLC4A1AP SLC51A SLC66A3 SLC6A12 SLC6A4 SLC71A2 SLC7A7 SLC8A1 SLC9A4 SLC9A6 SLCO4A1 SLCO4C1 SLK SMARCD3 SMCHD1 SMCO4 SMG5 SMIM1 SMIM12 SMPD2 SMPDL3A SMS SNAPIN SNCA SNRNP27 SNRPB2 SNX12 SNX14 SNX18 SNX3 SNX9 SOCS3 SOD1 SORT1 SOWAHD SOX4 SP100 SPAG1 SPART SPATA6 SPATS2L SPECC1L SPICE1 SPINT1 SPINT2 SPOCD1 SPP1 SPPL2B SPX SQOR SRCAP SREBF1 SRF SRI SRP54 SRPK2 SSBP2 ST3GAL4 ST3GAL6 ST6GALNAC2 ST6GALNAC3 STAC STARD10 STARD3NL STAU2 STING1 STK3 STN1 STOM STON1 STON2 STRN STRN4 STS STX10 STYXL1 SUB1 SULF2 SULT1A1 SUPT7L SURF4 SUSD1 SUSD3 SVIP SYN2 SYNGR2 SYNJ2BP SYTL3 SYTL4 TAF13 TAPBPL TARDBP TARS1 TBC1D1 TBC1D14 TBC1D15 TBC1D20 TBC1D8 TBC1D8B TBC1D9 TBCB TBL1XR1 TBL2 TBXA2R TCAIM TCEAL9 TCN1 TCP1 TDRP TENT5A TENT5C TESC TFDP1 TFEB TFG TFPI TG TGDS TGFA TGFBI TGFBR1 TGFBRAP1 THAP12 THAP2 THBD THBS1 TIAM1 TIAM2 TIFA TIGD3 TIMP4 TINF2 TIPARP TIPE3 TLR10 TLR5 TLR7 TM2D2 TM4SF1 TMA7B TMED5 TMED8 TMEM119 TMEM120A TMEM144 TMEM154 TMEM254 TMEM259 TMEM260 TMEM40 TMEM41B TMEM71 TMEM80 TMEM87A TMEM87B TMEM91 TMOD2 TMOD3 TMT1B TMTC1 TMX4 TNFAIP2 TNFRSF10A TNFRSF10B TNFRSF10D TNFRSF17 TNFRSF8 TNFSF13B TNFSF14 TNFSF4 TNIP2 TNIP3 TNK2 TNNC2 TNNT3 TNPO3 TOP3A TOPBP1 TOPORS TP53BP1 TP53I3 TPD52 TPM3 TPM4 TPST1 TPST2 TRAF3 TRANK1 TRAPPC2L TRAPPC3L TRAPPC6B TREML1 TREML2 TRERF1 TRHDE TRIB1 TRIM10 TRIM13 TRIM24 TRIM25 TRIM38 TRIM40 TRIM69 TRIM8 TRMT1L TRMT6 TRMT9B TRMU TRNAU1AP TRPC6 TRPS1 TRPV2 TSC22D1 TSC22D3 TSEN34 TSPAN31 TSPAN33 TSPO TTBK2 TTC33 TTC38 TTC7A TTC8 TTC9 TTYH2 TUBA1A TUBA1B TUBA1C TUBA4A TUBB1 TUBB4B TUBGCP6 TUT4 TUT7 TVP23B TWF1 TWIST2 TXN TXNIP TZMP1 UAP1 UBA6 UBE2F UBE2H UBE2J1 UBE2L3 UBE2O UBR1 UBXN11 UBXN4 UEVLD UGCG UGP2 ULK2 UNC119 UNC45A UPP1 USF1 USP31 USP47 VAMP1 VAMP3 VAV1 VCL VCP VCPKMT VDAC3 VIL1 VILL VMA21 VMP1 VNN1 VPS33B VPS35 VPS54 VSIG4 WDFY3 WDR1 WDR25 WDR41 WDR44 WDR70 WDR81 WDR91 WFDC1 WIPI1 WLS WNT11 WRNIP1 WSB1 XBP1 XIRP2 XKR3 XPC XPNPEP1 XRN1 XYLT1 YAF2 YES1 YIPF1 YIPF5 YTHDC2 YWHAB YWHAZ ZBTB1 ZBTB11 ZBTB16 ZBTB20 ZBTB24 ZC3HC1 ZCCHC17 ZDHHC2 ZDHHC3 ZEB2 ZFP36L2 ZFYVE16 ZMYM5 ZNF18 ZNF189 ZNF197 ZNF222 ZNF276 ZNF281 ZNF322 ZNF33A ZNF394 ZNF395 ZNF407 ZNF438 ZNF441 ZNF442 ZNF449 ZNF512 ZNF516 ZNF585A ZNF587B ZNF608 ZNF613 ZNF630 ZNF652 ZNF697 ZNF81 ZNF852 ZSCAN30 ZUP1 ZZZ3

Column: 13054_2018_2242_MOESM5_ESM.xlsx-T2vsT1_NonResponders-Unnamed_8
Genes (1684): ABCA1 ABCA7 ABCC2 ABCC3 ABCC6 ABCG1 ABHD16A ABHD3 ABI1 ABL2 ACAD10 ACAP1 ACAP3 ACER3 ACRBP ACSBG1 ACSL1 ACSL3 ACSL4 ACSS2 ACTG1 ACTR10 ACTR1A ACTR3 ADA2 ADAM15 ADAM17 ADAM28 ADAM9 ADAMTS3 ADCY3 ADCY6 ADD3 ADGRE1 ADGRE2 ADGRE3 ADGRG3 ADISSP ADM AEN AFF4 AGER AGFG1 AGL AGTPBP1 AIG1 AKIRIN1 AKR1C1 AKR1C3 AKT1 ALDH1A1 ALDH2 ALDH4A1 ALDH5A1 ALKBH8 ALOX12 ALOX5 ALOX5AP ALPK3 AMD1 AMDHD2 AMPD2 AMPH AMY2B ANAPC13 ANKRD22 ANKRD28 ANKRD33B ANKRD55 ANO6 ANP32E ANXA1 ANXA3 ANXA6 AOAH AOC2 AP1G1 AP2B1 AP3M1 APAF1 APBB3 APH1B API5 APOL3 APOO AQP10 ARAP2 ARAP3 AREG ARFGAP3 ARHGAP18 ARHGAP45 ARHGAP6 ARHGAP9 ARHGEF3 ARID1B ARID4B ARID5A ARL8A ARLN ARMC10 ARMCX3 ARMCX6 ARPC1A ARPC4 ARPC5L ARPIN ASB13 ASCC2 ASF1B ATAD1 ATG16L2 ATG4A ATL1 ATOSA ATP10D ATP11B ATP13A4 ATP1A4 ATP2A2 ATP2B4 ATP2C1 ATP2C2 ATP6V1C1 ATP9A ATPAF1 AVIL AVPR1A AZIN1 AZU1 B3GNT5 BABAM2 BAIAP3 BANK1 BANP BATF BATF3 BAZ1A BBC3 BCAP31 BCAT1 BCL2A1 BCL2L2 BEND2 BEX3 BEX4 BLOC1S5 BLOC1S6 BLTP1 BLZF1 BMF BMX BNIP2 BNIP3 BRI3BP BST2 BTG1 BTLA BTN2A1 BTN3A1 BTN3A3 C10orf105 C11orf58 C19orf33 C1GALT1C1 C1orf74 C21orf91 C3orf62 C6orf47 CA4 CABIN1 CABP5 CALCRL CALD1 CALHM5 CALHM6 CALM1 CALR CAMK1D CAMK2D CAMK2G CAPG CAPN11 CAPN12 CAPN13 CAPN3 CARD19 CARD6 CARD9 CARM1 CASP10 CASP4 CASS4 CAST CAVIN2 CBFA2T3 CBX4 CBX7 CC2D2B CCDC117 CCDC167 CCDC34 CCDC47 CCDC6 CCDC69 CCDC90B CCDC93 CCL5 CCM2L CCND3 CCNG1 CCNL2 CCP110 CCR1 CCRL2 CD101 CD164 CD177 CD200R1 CD244 CD2BP2 CD300A CD300LB CD300LF CD302 CD33 CD4 CD44 CD46 CD55 CD86 CDADC1 CDC37 CDC73 CDH23 CDK19 CDK2AP1 CDK5R1 CDK5RAP2 CDKN2D CEACAM1 CEACAM6 CEBPB CEBPZ CEBPZOS CELA1 CEMIP2 CEP112 CEP135 CEP43 CEP55 CEP63 CEP68 CEP85L CEPT1 CFAP45 CFAP92 CFD CGAS CHCHD7 CHD1 CHD8 CHDH CHI3L2 CHM CHORDC1 CHST7 CHSY1 CIITA CISH CKAP4 CKLF CLDND1 CLEC1B CLEC4D CLEC5A CLEC6A CLEC7A CLIC1 CLINT1 CLMB CMTM2 CMTM4 CMTM5 CNIH4 CNN1 CNST CNTNAP3 COA1 COCH COL18A1 COL6A3 COL9A2 COL9A3 COPA COPB2 COPS4 COQ8A CORIN CORO1B COX17 COX19 COX7A2 COXFA4 COXFA4L3 CPD CPEB3 CPNE5 CPPED1 CPQ CPVL CRACD CRBN CREBRF CREM CRISPLD2 CRTAP CSAD CSNK1G2 CSRNP1 CST7 CSTA CSTF2T CTDSPL CTDSPL2 CTR9 CTSG CTSK CTSL CTSO CTSS CTTN CUEDC1 CXCL1 CXCL5 CXCL8 CXCR1 CXCR4 CXXC5 CYB5R1 CYB5R2 CYBA CYBB CYBRD1 CYP27A1 CYRIA CYRIB CYSTM1 DAB2 DACH1 DAPK1 DAPK2 DBNL DBR1 DCAF12 DCTN2 DCUN1D3 DDAH2 DDHD1 DDX23 DDX28 DDX42 DEF8 DEFA3 DEFA4 DEGS1 DENND2C DERL2 DERL3 DGKI DGKQ DGKZ DGLUCY DHCR7 DHRS13 DHRS3 DHRS9 DHX57 DHX9 DIP2B DIS3L DLC1 DLD DMXL2 DNAJA1 DNAJA4 DNAJB11 DNAJC13 DNAJC16 DNASE2 DNM1L DNM3 DNTTIP2 DOK1 DPEP2 DPEP3 DPH5 DPP3 DPY19L3 DRC12 DSC2 DTX4 DUSP23 DUSP3 DUSP7 DUT DYM DYNC1I2 DYNC2LI1 DYNLT1 DYNLT3 DYNLT5 DYRK4 E2F1 ECPAS EEF2 EEPD1 EFCAB7 EFCAB8 EFEMP2 EGF EGLN1 EHD3 EHMT2 EIF2B2 EIF3L EIF3M EIF4E3 EIF4G3 EIF6 ELANE ELOC ELOVL7 ELP1 ELP2 EMC10 EMC2 EMILIN1 EMILIN2 EML2 EML4 EMP1 ENC1 ENKD1 ENKUR ENO1 ENPP2 ENPP4 ENTPD7 EOGT EPAS1 EPHB1 ERGIC2 ERH ERI1 ERLIN1 ERN1 ERV3-1 ESAM ETF1 ETFA ETS2 EXOSC4 EYA3 EYS EZR F13A1 F2RL3 F3 FAM111A FAM114A2 FAM117B FAM177A1 FAM216A FAM217B FAM229A FAM43A FAM53B FAM78A FAR1 FAR2 FBL FBXL14 FBXL5 FBXO34 FBXO6 FBXO8 FBXW11 FCAR FCER1G FCGR2B FCGR2C FCGR3A FCGR3B FCGRT FCRL1 FEM1C FERMT3 FERRY3 FFAR2 FGD4 FGD6 FGF13 FGL2 FGR FHIP1A FHL1 FKBP15 FLNA FLNB FLOT1 FLOT2 FLT3 FMO5 FNBP1L FNDC3B FNIP2 FPR2 FRAT1 FRMD4B FSD1L FSTL1 FUCA2 FUT7 FXR1 FYTTD1 FZD1 G0S2 G3BP2 GAA GADD45A GALNT1 GALNT2 GALNT7 GAPDH GBA1 GBP6 GCA GCH1 GCHFR GCKR GCLM GCNA GCSAML GDI1 GGT1 GHDC GIGYF1 GIMAP1 GIMAP4 GIMAP6 GIMAP8 GJB6 GK GK5 GLA GLIPR1 GNA15 GNAQ GNAZ GNB5 GNE GNG11 GNG5 GOLGA1 GOLGA2 GOSR2 GP6 GP9 GPAM GPAT4 GPBAR1 GPD2 GPI GPR107 GPR157 GPR34 GPR65 GPR82 GPR84 GPX7 GRAMD1C GRAP2 GRHL1 GRINA GRK2 GRK3 GRK5 GRK6 GRPEL1 GSAP GSDMD GSTO1 GTF3C4 GUCD1 GUCY1B1 GYG1 GZMB H2AC6 HAGH HAL HBEGF HCK HDAC5 HDAC9 HDHD2 HELB HEXB HEXD HFE HGD HGF HIBCH HIF1A HIF1AN HIGD1A HIP1 HK3 HLA-A HLA-B HLA-C HLA-DMA HLA-DMB HLA-DPA1 HLA-DPB1 HLA-F HLX HMCN1 HMGN1 HMGN3 HMOX2 HNRNPA2B1 HNRNPLL HOMEZ HOPX HORMAD1 HP HPF1 HPRT1 HPS5 HPSE HS3ST3B1 HSCB HSD17B12 HSH2D HSP90AA1 HSPA1A HSPA1B HSPA5 HSPBAP1 HSPH1 HTRA1 HTT HVCN1 ICAM3 IDH2 IDI1 IER3 IER5L IFFO1 IFI35 IFNAR1 IFNAR2 IFNGR1 IFT20 IFT57 IGF2BP3 IGFBP2 IKBIP IL10 IL10RB IL12RB1 IL13RA1 IL15 IL18RAP IL1RAP IL1RN IL22RA2 IL27 IL4R ILK IMPA1 INHBB INKA1 INKA2 INPP1 INSC INSIG2 INSYN2A INTS6 IPCEF1 IPO8 IQCN IRAG1 IRAG2 IRAK1 IRAK2 IRF2BP2 IRF8 IRS2 ISL2 ITGA4 ITGAM ITGB3 ITGB4 ITGB5 ITM2B ITPK1 ITPKB ITPRID2 IVNS1ABP IWS1 JAK3 JMJD6 JOSD1 JPT1 JRKL KALRN KAT14 KAT2B KAT6A KBTBD2 KCND3 KCNE1 KCNH3 KCTD10 KCTD9 KDM3A KDM5D KIAA0319L KIAA0586 KIAA0825 KIAA2013 KIF16B KIF1B KIF20A KIF27 KIF3C KIF5B KIFC3 KIN KIT KL KLC3 KLF10 KLF7 KLHDC8B KLHL15 KLHL2 KLHL21 KLHL22 KLHL24 KLHL6 KLHL9 KLLN KPNA4 KRAS KRT1 KRT23 LAIR1 LAMB3 LAMTOR4 LAMTOR5 LASP1NB LCN2 LDHA LEMD2 LETMD1 LFNG LGALS2 LGALS3 LGALS8 LGR4 LHFPL6 LHX4 LIG4 LILRA1 LILRA5 LILRA6 LILRB1 LIMD2 LIMK2 LIMS1 LIN54 LIN7C LIPC LMAN2L LMBR1 LMNA LPAR2 LPAR6 LPCAT2 LPXN LRG1 LRPAP1 LRRC41 LRRFIP2 LRRK2 LRRN1 LRRN3 LTBP1 LY6G6F LY75 LY86 LYRM1 LYRM9 LYSMD2 LYZ MAB21L3 MAD2L1BP MAD2L2 MAFG MAGED2 MAGT1 MALSU1 MAML2 MAOA MAP2K6 MAP3K13 MAP3K2 MAP3K5 MAP3K7CL MAP7 MAPK14 MAPK6 MAPK8IP3 MAPRE1 MARCHF1 MARCKS MARCO MAX MCEE MCEMP1 MCOLN1 MCTP2 MCTS1 MCU MCUR1 MDFIC ME2 MED20 MED7 MEF2C MEI1 MEIS1 MERTK MEST METTL9 MFAP1 MFAP3 MFAP3L MFF MFNG MFSD12 MGAT4A MGLL MGRN1 MIB2 MID1IP1 MIDEAS MILR1 MKNK1 MKRN1 MLKL MLLT1 MMADHC MME MMGT1 MMP27 MMP8 MMP9 MMRN1 MMUT MOB3C MOCS3 MORF4L2 MPPE1 MPZL1 MPZL2 MPZL3 MR1 MRC2 MRE11 MROH6 MRPL18 MRPS25 MRPS31 MS4A3 MSR1 MSRB3 MTAP MTARC1 MTF2 MTFR1L MTHFD2 MTHFS MTMR1 MTMR9 MTRF1L MTRR MVP MXD3 MYCL MYCT1 MYEOV MYL12A MYL6 MYL9 MYLIP MYLK MYO10 MYO1B MYO1G MYO7B MYOF MYOM1 N4BP2 NAAA NACC2 NAGK NAIP NAPB NAPRT NBN NCK2 NCKAP1 NCOA7 NDRG1 NDST2 NDUFAF1 NDUFAF7 NDUFB3 NDUFB9 NDUFC1 NECAB2 NECTIN2 NEDD4 NEDD8 NEK2 NEK9 NENF NEXN NF1 NFE2 NFIB NFIL3 NFU1 NFXL1 NFYB NHLRC3 NHS NIPAL1 NIT1 NKG7 NLK NLRC4 NLRC5 NLRP1 NLRP3 NLRP6 NME6 NMRAL1 NOP53 NOXRED1 NPC2 NPEPL1 NPRL2 NQO2 NRAS NRDC NSMCE3 NSUN7 NT5DC1 NUCB1 NUDT3 NUDT5 NUP214 OAS1 OASL OAZ2 OCEL1 OCRL ODC1 OGFRL1 OMG OPLAH ORAI1 ORAI3 ORM1 ORM2 ORMDL2 OSBPL3 OSBPL8 OSCAR OSM OTULINL OXA1L P2RY1 PABPC1L PACSIN2 PAG1 PALS1 PAM16 PANK3 PANK4 PANX1 PAQR6 PARD3 PARP16 PARP8 PATL2 PCGF3 PCMT1 PCNA PCOLCE2 PCSK5 PCSK6 PCYOX1 PCYT1A PDE3A PDE4D PDE5A PDGFA PDGFC PDGFD PDHA1 PDLIM1 PDLIM2 PDSS1 PEAK1 PECAM1 PEF1 PEX11G PF4 PF4V1 PFKFB2 PFKFB3 PGAP6 PGD PGGHG PGK1 PGM2L1 PGM5 PHACTR1 PHACTR2 PHF1 PHF20 PHF20L1 PHF6 PHF8 PHKB PHTF1 PIAS2 PICK1 PIGK PIGX PIK3AP1 PIK3R5 PIKFYVE PILRA PIM1 PIM3 PIP5K1A PISD PITRM1 PJA2 PKP2 PLA2G12A PLA2G7 PLAA PLAC8 PLAG1 PLB1 PLCB1 PLCH1 PLD1 PLD2 PLD3 PLEKHG3 PLGRKT PLIN3 PLK3 PLS3 PLSCR1 PLXDC2 PLXNA2 PMF1 PNN PNOC PNPLA6 POLG2 POLK POMP POR POT1 POU2F2 PPBP PPM1F PPM1H PPM1N PPP1CC PPP1R14A PPP1R3B PPP1R3D PPP1R9B PPP6R3 PPT1 PPTC7 PRDM5 PRDX5 PRDX6 PRKAG2 PRKAR1B PRKAR2A PRKAR2B PRKCE PRKCZ PRMT2 PRMT3 PRMT7 PRNP PROK2 PROS1 PROSER1 PRPF38A PRPS2 PRRG4 PRTN3 PRUNE2 PSD4 PSMA6 PSMB10 PSMB6 PSMC2 PSMC5 PSMC6 PSMD1 PSMD11 PSMD12 PSMD2 PSMD3 PSMD7 PSMG4 PSTPIP2 PTCRA PTEN PTER PTGER4 PTGES PTGES3L PTGS1 PTK6 PTK7 PTP4A3 PTPN1 PTPN12 PTPN22 PTPN7 PTRH2 PTTG1IP PUS3 PWWP2A PYGM QKI QSOX1 QTMAN RAB11A RAB1A RAB20 RAB27B RAB28 RAB29 RAB32 RAB33A RAB36 RAB3C RAB3GAP1 RAB3GAP2 RAB3IL1 RAB4A RAB6A RABGEF1 RAF1 RALB RALGAPA2 RALGPS2 RANBP2 RAP1B RASA2 RASAL3 RASSF1 RB1 RBKS RBM10 RBM11 RBM47 RBM4B RBMS1 RBP7 RCBTB2 RCHY1 RCN3 RDH11 RELL1 REM2 REPS2 RESF1 RETN RGL4 RGS10 RHOBTB1 RHOG RHOH RHOQ RHOT2 RHOU RIPOR1 RLIM RNASE2 RNASE6 RNASEL RNASET2 RNF125 RNF130 RNF141 RNF166 RNF215 RNFT1 ROGDI ROMO1 ROPN1L RPA2 RPAP3 RPGRIP1 RPH3A RPIA RPL10A RPL13 RPL13A RPL18 RPL18A RPS13 RPS18 RPS5 RPS6KA5 RRBP1 RSBN1 RSBN1L RSPH14 RSPH9 RSU1 RTCA RTF2 RUFY1 RUNX2 S100A12 S100A4 S100A8 S100A9 S100Z S1PR1 S1PR3 SAMD14 SAMD9L SAMSN1 SAR1A SAR1B SCAI SCAP SCML4 SCN8A SCO2 SCRG1 SCYL2 SDC4 SDF2 SDHAF3 SDHC SEC23A SEC23B SEC24A SEC24D SEC61A1 SEL1L3 SELENBP1 SELL SELP SEMA3C SEMA6B SENP2 SERF2 SERINC5 SERPINB1 SERPINB2 SERPINE1 SERPINE2 SERTAD3 SESN2 SETD7 SFT2D1 SFT2D3 SFXN1 SGK1 SGTB SH2D3C SH3BP5 SH3GLB1 SHMT1 SIGLEC12 SIGLEC9 SIL1 SIPA1L2 SIRPB2 SKAP2 SKI SKIL SLA SLA2 SLBP SLC12A9 SLC15A4 SLC16A5 SLC1A3 SLC22A1 SLC24A3 SLC25A24 SLC25A28 SLC25A40 SLC27A3 SLC2A3 SLC2A5 SLC2A9 SLC35A3 SLC35E3 SLC38A1 SLC39A1 SLC39A6 SLC39A8 SLC4A1AP SLC51A SLC66A3 SLC6A12 SLC6A4 SLC71A2 SLC7A7 SLC8A1 SLC9A4 SLC9A6 SLCO4A1 SLCO4C1 SLK SMARCD3 SMCHD1 SMCO4 SMG5 SMIM1 SMIM12 SMPD2 SMPDL3A SMS SNAPIN SNCA SNRNP27 SNRPB2 SNX12 SNX14 SNX18 SNX3 SNX9 SOCS3 SOD1 SORT1 SOWAHD SOX4 SP100 SPAG1 SPART SPATA6 SPATS2L SPECC1L SPICE1 SPINT1 SPINT2 SPOCD1 SPP1 SPPL2B SPX SQOR SRCAP SREBF1 SRF SRI SRP54 SRPK2 SSBP2 ST3GAL4 ST3GAL6 ST6GALNAC2 ST6GALNAC3 STAC STARD10 STARD3NL STAU2 STING1 STK3 STN1 STOM STON1 STON2 STRN STRN4 STS STX10 STYXL1 SUB1 SULF2 SULT1A1 SUPT7L SURF4 SUSD1 SUSD3 SVIP SYN2 SYNGR2 SYNJ2BP SYTL3 SYTL4 TAF13 TAPBPL TARDBP TARS1 TBC1D1 TBC1D14 TBC1D15 TBC1D20 TBC1D8 TBC1D8B TBC1D9 TBCB TBL1XR1 TBL2 TBXA2R TCAIM TCEAL9 TCN1 TCP1 TDRP TENT5A TENT5C TESC TFDP1 TFEB TFG TFPI TG TGDS TGFA TGFBI TGFBR1 TGFBRAP1 THAP12 THAP2 THBD THBS1 TIAM1 TIAM2 TIFA TIGD3 TIMP4 TINF2 TIPARP TIPE3 TLR10 TLR5 TLR7 TM2D2 TM4SF1 TMED5 TMED8 TMEM119 TMEM120A TMEM144 TMEM154 TMEM254 TMEM259 TMEM260 TMEM40 TMEM41B TMEM71 TMEM80 TMEM87A TMEM87B TMEM91 TMOD2 TMOD3 TMT1B TMTC1 TMX4 TNFAIP2 TNFRSF10A TNFRSF10B TNFRSF10D TNFRSF17 TNFRSF8 TNFSF13B TNFSF14 TNFSF4 TNIP2 TNIP3 TNK2 TNNC2 TNNT3 TNPO3 TOP3A TOPBP1 TOPORS TP53BP1 TP53I3 TPD52 TPM3 TPM4 TPST1 TPST2 TRAF3 TRANK1 TRAPPC2L TRAPPC3L TRAPPC6B TREML1 TREML2 TRERF1 TRHDE TRIB1 TRIM10 TRIM13 TRIM24 TRIM25 TRIM38 TRIM40 TRIM69 TRIM8 TRMT1L TRMT6 TRMT9B TRMU TRNAU1AP TRPC6 TRPS1 TRPV2 TSC22D1 TSC22D3 TSEN34 TSPAN31 TSPAN33 TSPO TTBK2 TTC33 TTC38 TTC7A TTC8 TTC9 TTYH2 TUBA1A TUBA1B TUBA1C TUBA4A TUBB1 TUBB4B TUBGCP6 TUT4 TUT7 TVP23B TWF1 TWIST2 TXN TXNIP TZMP1 UAP1 UBA6 UBE2F UBE2H UBE2J1 UBE2L3 UBE2O UBR1 UBXN11 UBXN4 UEVLD UGCG UGP2 ULK2 UNC119 UNC45A UPP1 USF1 USP31 USP47 VAMP1 VAMP3 VAV1 VCL VCP VCPKMT VDAC3 VIL1 VILL VMA21 VMP1 VNN1 VPS33B VPS35 VPS54 VSIG4 WDFY3 WDR1 WDR25 WDR41 WDR44 WDR70 WDR81 WDR91 WFDC1 WIPI1 WLS WNT11 WRNIP1 WSB1 XBP1 XIRP2 XKR3 XPC XPNPEP1 XRN1 XYLT1 YAF2 YES1 YIPF1 YIPF5 YTHDC2 YWHAB YWHAZ ZBTB1 ZBTB11 ZBTB16 ZBTB20 ZBTB24 ZC3HC1 ZCCHC17 ZDHHC2 ZDHHC3 ZEB2 ZFP36L2 ZFYVE16 ZMYM5 ZNF117 ZNF18 ZNF189 ZNF197 ZNF222 ZNF276 ZNF281 ZNF322 ZNF33A ZNF394 ZNF395 ZNF407 ZNF438 ZNF441 ZNF442 ZNF449 ZNF512 ZNF516 ZNF585A ZNF587B ZNF608 ZNF613 ZNF630 ZNF652 ZNF697 ZNF81 ZNF852 ZSCAN30 ZUP1 ZZZ3
